Paper: PMC10036670
Gene lists read by software from the paper's tables and supplementary files (Rummagene). Names were converted to human gene symbols, whatever the organism studied; row order is not kept.

Column: mmc4.xlsx-Table_S2-Table_S2_RNA-Seq_analysis_of_the_effect_of_PKCα_knockdown_in_HCEC_cells
Caption: Table S1-S4
Genes (99): LRRC17, IL32, HMGA2, GNG11, TNFRSF12A, MYBPH, ICAM1, SOCS3, IFIT2, GDF15, ITGA6, ACP3, MAP3K7CL, STMN1, BIRC3, ETV1, LRRC32, TFRC, MICALL2, PRKCA, TMEM100, IGFBP5, NLN, HMGCR, TIMP1, TGFBR1, PSG4, ABCA9, EGR1, IGFBP2, THBS1, LEAP2, INHBB, TNNT1, UBA7, NDRG4, BMP4, SLIT2, IGFBP3, SERPINA3, H2BC21, RELB, SH3TC1, KIAA1217, RAB27B, IL33, CH25H, SLC27A6, SLIT3, GFRA1, SPRY1, SYNM, FMO2, TREM1, CCDC102B, TFPI2, COL5A3, TYRO3, P3H2, CRLF1, RCAN2, CPA4, IER5L, FOSL1, C11orf96, TSLP, MLPH, IL7R, ABCB1, COLEC12, ELOVL2, CHI3L1, ITPKA, TGFB3, OLFML2B, RASSF5, BTG2, LUM, PON2, ITGA3, DNMT3B, RRAD, PLEKHA4, SEMA6D, RARRES1, CTSC, VCAM1, SCRIB, SHC3, NFKBIE, CD82, FMO3, KCNK2, POSTN, ADGRG6, IER2, NES, MSMO1, ALDH1A1

Column: mmc4.xlsx-Table_S3-Table_S3_RNA-Seq_analysis_of_the_effect_of_PKCα_knockdown_in_HCT-116_cells
Caption: Table S1-S4
Genes (80): MDGA1, ENPP5, TUBA4A, IGFBP3, CRYBG2, ZBTB20, AMOTL2, C6orf132, SERINC2, THBS1, LONRF2, CDK6, SNX30, MT1X, PADI3, CPM, TGFBR1, ORAI3, DHRS2, HYAL1, REXO1, COCH, SCML1, CDC50A, GALNT5, PDE2A, PLCD1, TNFSF18, TGFBR3, SAMD3, C1orf116, TMEM200A, SGK1, LMO2, SCG2, MMP7, INHBE, CPA4, TTC39B, SH3RF2, SPARC, EIF5A2, DESI2, CGN, H1-2, TMEM132B, H2BC12, PRSS22, ABTB3, SMAD7, MRC2, MYH15, H2BC5, OLFM1, TINAGL1, XK, ABCC2, CDON, TACSTD2, TRIM9, RET, ZNF608, ITGAX, TMEM40, CTH, TMEM158, KRT7, FERMT1, N4BP2, SLC1A3, DKK1, CXCL8, KRT80, ALDH3B1, PRKCA, ENPP1, RAPGEF1, EMP1, SERPINI1, TRIB1

Column: mmc4.xlsx-Table_S4-Table_S4_RNA-Seq_analysis_of_the_effect_of_PKCα_knockdown_in_SNG-M_cells
Caption: Table S1-S4
Genes (53): FRMD6, CSRNP1, REXO1, JDP2, CTH, SCRIB, MTHFD2, POLR3G, TRIB3, SLC39A14, PSAT1, EGR1, ATF3, KLF15, STX17, INHBE, RSL24D1, GADD45A, SLC7A11, SLC43A1, LRATD2, PCK2, PELI1, ARB2A, TMEM42, SESN2, XK, TXNIP, CHAC1, DESI2, PLXNB3, PMAIP1, RAB14, GPT2, EIF5A2, ADM2, LCN2, CCN2, NACC2, MAMDC2, ZC3H6, ASNS, TGFBR1, NRG1, RAB11FIP4, PRKCA, TUBE1, MAP4K5, SCML1, SLC1A4, NDE1, RHOB, RHPN2
